Source: Rummagene, which extracts columns of genes from supplementary tables. Genes are given as human symbols even where the study used another organism, and not in the table's order.

Genes (11): AIF1, C1QB, C1QC, C3AR1, CSF1R, FCER1G, GIMAP4, LAPTM5, MPEG1, MS4A7, PECAM1
Column: 12885_2021_7928_MOESM2_ESM.xlsx-Cluster_C2-Gene_symbol_Unigene_ID
Caption: = 57 and compared it with normal ovarian surface epithelial tissue samples (n = 1**2**)  Additional file 2: Supplementary file 2: Gene elements in each of the five differentially expressed gene clusters having similar expression patterns is depicted here

Genes (10): APBB1IP, CD4, CYBB, DOCK2, FGR, HAVCR2, IL10RA, ITGAM, NCKAP1L, SASH3
Column: 12885_2021_7928_MOESM2_ESM.xlsx-Cluster_C3-Gene_symbol_Unigene_ID

Genes (27): ABCF3, AP2M1, B4GALT3, BSCL2, CLPTM1L, CSTPP1, CYTH2, ERCC3, GORASP2, GPR37L1, GTF3C2, HDAC6, ILF3, MIA3, NR2F6, RER1, SETDB1, SURF1, TOP1, TTC31, TTI1, TXNL4A, UBE2Q1, USP24, VPS72, WDR13, WDR26
Column: 12885_2021_7928_MOESM2_ESM.xlsx-Cluster_C4-Gene_symbol_Unigene_ID

Genes (17): AIF1, C1QB, C1QC, C3AR1, CD163, CD53, CSF1R, FCER1G, HLA-DQB1, IL10RA, LAIR1, LAPTM5, MS4A6A, RNASE6, SASH3, TMEM176A, TMEM176B
Column: 12885_2021_7928_MOESM3_ESM.xlsx-Module_genes-Black_module_genes
Caption: in cyan module showed a correlation cutoff of 0.94 (Fig. 2e). These genes were ZNF117/ERV**3**  Additional file 3: Supplementary file 3: Genes falling in the black, blue and cyan modules are represented here

Genes (56): ABCB9, ADCY2, AGBL1, ARGFX, ATCAY, C9, CCDC144A, CEACAM8, COA8, CRYGA, DCX, DEFA5, DNAH1, EPHA3, GABPB2, GABRA4, GABRB1, GABRR3, GADL1, KLK3, KREMEN1, KRTAP10-1, KRTAP10-8, KRTAP12-2, KRTAP20-2, KRTAP21-1, LCE3A, LCE3B, MCF2L2, MYO15A, NSF, OR12D3, OR13D1, OR14I1, OR4Q3, PDLIM5, POU4F2, PSG6, QPCTL, RPS3, SLC17A6, SLC22A9, SLC35G3, SLC36A2, SLC52A1, SNX29, SPATA3, SPN, SRCIN1, SRSF8, STPG4, TAC4, TBPL2, TCOF1, TSPAN16, XIRP2
Column: 12885_2021_7928_MOESM3_ESM.xlsx-Module_genes-Blue_module_genes

Genes (14): B4GALT3, C1R, C1S, CLDN4, COL1A1, COL3A1, EPCAM, SNX25, STAB2, TBCD, TPX2, UBE2C, UBE2Q1, ZNF117
Column: 12885_2021_7928_MOESM3_ESM.xlsx-Module_genes-Cyan_Module_Genes

Genes (2189): A1BG, A2M, AAK1, AARD, AARS1, ABCA1, ABCA13, ABCA2, ABCA3, ABCB9, ABCC3, ABCD4, ABCF3, ABCG1, ABHD11, ABHD16A, ABI2, ABLIM1, ACAD8, ACBD7, ACP2, ACP3, ACP6, ACSF2, ACSM5, ACTR3B, ACTR3C, ACVR1B, ACVRL1, ACYP2, ADA2, ADAD1, ADAM15, ADAM28, ADAMTS12, ADAMTS15, ADARB1, ADCY10, ADCY2, ADCY5, ADCYAP1R1, ADD2, ADGRA3, ADGRF1, ADGRG1, ADGRG2, ADGRG4, ADIG, ADPRHL1, ADPRS, ADRA1A, ADSS1, AEBP1, AFAP1, AGAP1, AGAP6, AGBL1, AGBL3, AGBL4, AGER, AGPAT4, AGR3, AGRN, AHNAK, AHNAK2, AIF1, AIF1L, AKAP13, AKAP19, AKNAD1, AKT3, ALDH1L1, ALDH3B1, ALDH3B2, ALDH5A1, ALDOB, ALG3, ALK, ALMS1, ALOX5, ALPK1, ALPL, ALS2CL, AMER2, AMOT, AMPD3, ANK3, ANKFN1, ANKRD36, ANKRD40CL, ANKRD45, ANKRD6, ANKRD62, ANKRD65, ANKS4B, ANO1, ANOS1, ANXA11, ANXA3, AOC3, AP1G2, AP1M2, AP2M1, APBB1IP, APBB3, APLP1, APLP2, APOA1, APOBEC3G, APOC2, APOE, APOH, APOL1, APOL3, AQP3, AR, ARAP1, ARAP3, ARF3, ARFGEF2, ARFGEF3, ARGFX, ARHGAP26, ARHGAP27, ARHGAP30, ARHGAP39, ARHGAP44, ARHGDIB, ARHGEF19, ARHGEF3, ARHGEF37, ARHGEF5, ARHGEF7, ARID1A, ARID2, ARL4C, ARL4D, ARMC3, ARMCX2, ARPP21, ARRB2, ARSK, ASAP3, ASB15, ASF1B, ASH1L, ASMTL, ASRGL1, ASTN2, ASXL1, ATAT1, ATCAY, ATF7IP, ATL1, ATP10A, ATP13A5, ATP2B2, ATP2B4, ATP6V0D2, ATP6V1B1, ATP6V1G3, ATP8B1, ATP8B2, ATRN, ATXN2, ATXN8, AVIL, AXL, B2M, B3GALT4, B3GALT5, B4GALNT4, B4GALT3, BAAT, BACE1, BACE2, BACH2, BAIAP2L1, BANK1, BAX, BAZ2A, BBOF1, BBOX1, BBS1, BBS5, BCAM, BCAS1, BCAT1, BCL11A, BCL2L11, BDH1, BEND7, BEX2, BEX4, BHLHE41, BICD1, BICDL2, BIK, BLACAT1, BLOC1S4, BMP1, BMP7, BNIP5, BNIPL, BOC, BOK, BOLA2-SMG1P6, BRD9, BSCL2, BSPRY, BST2, BTC, BTN3A3, BTNL3, BTNL9, C11orf52, C12orf56, C14orf132, C14orf180, C14orf93, C16orf89, C17orf100, C19orf33, C1QB, C1QC, C1R, C1S, C1orf116, C1orf162, C1orf210, C1orf56, C1orf74, C2, C20orf96, C22orf31, C2orf68, C3, C3AR1, C3orf49, C4BPB, C5AR1, C6orf118, C6orf136, C6orf89, C7orf57, C9, CA2, CA3, CABLES1, CABLES2, CABP5, CACNG4, CACNG5, CACNG8, CADPS, CALR3, CAMK2A, CANT1, CAPG, CAPN13, CAPN5, CAPN9, CAPS, CARD9, CARM1, CASZ1, CATSPERT, CBLB, CBS, CC2D2A, CCBE1, CCDC120, CCDC127, CCDC144A, CCDC146, CCDC149, CCDC191, CCDC198, CCDC3, CCDC30, CCDC40, CCDC6, CCDC8, CCDC88C, CCDC92, CCDC9B, CCER1, CCL16, CCL20, CCL8, CCN4, CCN6, CCNA1, CCNB2, CCNE1, CCNL2, CCNT2, CCNY, CCSER1, CD14, CD163, CD2, CD200, CD24, CD4, CD52, CD53, CD55, CD74, CD81, CD86, CD93, CDC14A, CDC42BPA, CDC42BPB, CDC42SE1, CDC50B, CDCP1, CDH1, CDH17, CDH26, CDH6, CDK16, CDKN2A, CDR2L, CDS1, CDYL2, CEACAM8, CEBPA, CELF6, CELSR1, CELSR2, CFAP126, CFAP144, CFAP263, CFAP276, CFAP44, CFAP53, CFAP65, CFAP91, CFB, CFI, CFLAR, CGA, CGN, CHD3, CHD4, CHD6, CHDH, CHI3L1, CHID1, CHMP4C, CHODL, CHRFAM7A, CHST1, CHST2, CIB2, CIBAR2, CIITA, CILP, CIMAP3, CKB, CKMT2, CLCA1, CLCA4, CLCF1, CLDN1, CLDN10, CLDN16, CLDN23, CLDN3, CLDN4, CLDN6, CLDN7, CLEC16A, CLEC17A, CLEC19A, CLEC2D, CLGN, CLIC5, CLMN, CLN3, CLNK, CLPTM1L, CLRN1, CLU, CMPK2, CMTM7, CMTM8, CNKSR1, CNNM4, COA1, COA8, COBL, COG2, COG4, COL10A1, COL12A1, COL14A1, COL1A1, COL28A1, COL3A1, COL4A1, COL4A5, COL5A2, COL6A3, COL8A1, COL8A2, COL9A1, COL9A2, COL9A3, COP1, CORO2A, CP, CPLANE1, CPLX3, CPXM1, CRABP1, CRABP2, CRACD, CRACDL, CRAMP1, CREB3L4, CREG2, CRIP2, CRMP1, CRYGA, CSF1R, CSMD1, CSMD3, CSNK1D, CSPG5, CSRNP2, CST3, CSTPP1, CTAGE4, CTAGE9, CTBS, CTCFL, CTHRC1, CTNNB1, CTSK, CTSS, CTTNBP2, CTTNBP2NL, CTXND1, CWC27, CX3CL1, CX3CR1, CXADR, CXCL1, CXCL10, CXCL11, CXCL14, CXCL16, CXCL17, CXCL6, CXCL9, CXCR2, CXXC5, CYB561, CYB5R1, CYB5R2, CYBA, CYBB, CYFIP2, CYLC2, CYP1A2, CYP2B6, CYP2C18, CYP2C9, CYP2D6, CYP2S1, CYP3A4, CYP4B1, CYP4F11, CYP4X1, CYRIB, CYTH2, CYYR1, DACH1, DAG1, DALRD3, DAND5, DAPL1, DAPP1, DBN1, DCBLD1, DCDC2, DCHS2, DCT, DCTN2, DCX, DDR1, DDRGK1, DDX31, DDX39A, DDX4, DDX54, DEF6, DEFA5, DEFB1, DEFB113, DEFB114, DEFB119, DEFB130A, DENND1A, DENND2B, DENND2C, DENND2D, DENND6B, DEPDC5, DEPTOR, DGAT1, DGLUCY, DHPS, DHRS1, DHRS13, DHRS4, DHX30, DIAPH1, DIPK1B, DIPK2A, DIRAS2, DISP1, DLGAP1, DLX2, DLX6, DMKN, DMRTA2, DNAAF11, DNAAF2, DNAAF3, DNAAF4, DNAAF5, DNAH1, DNAH17, DNAH5, DNAJB12, DNAJB13, DNALI1, DNM1, DOCK2, DOCK3, DOCK8, DOK5, DOK7, DPP7, DPPA2, DPYSL3, DRC11, DRC8, DRC9, DRD5, DSC2, DSP, DTNB, DTX3, DTX4, DUOX1, DUSP16, DUSP23, DYNAP, DYNC2I1, DYNLT2, DYRK2, DYRK3, DYSF, DZIP3, E2F5, E2F8, EBAG9, ECRG4, ECT2, EEF2K, EFHC1, EFHD2, EFNA1, EFNB2, EGFL6, EGFLAM, EGLN3, EHD3, EHF, EHHADH, EID2, EIF5AL1, ELAVL2, ELAVL4, ELF3, ELMO3, ELOA, ELOVL6, EMB, EMC10, EML1, EMX2, EN2, ENO2, ENOSF1, ENPEP, ENPP4, ENPP5, ENTPD3, ENY2, EPB41L4A, EPB41L5, EPCAM, EPHA1, EPHA3, EPN3, EPOR, EPPIN, EPPK1, EPS8L1, EPS8L2, ERBB2, ERBB3, ERBB4, ERCC3, ERCC8, ERF, ERGIC1, ERICH6, ERN1, ERP27, ESM1, ESPN, ESR1, ESRP1, ESRP2, ESRRG, ESYT3, ETV4, EVA1A, EVA1C, EVL, EXOC7, EXPH5, EYA2, EZR, F13A1, F2RL1, FAAH2, FABP4, FAM107A, FAM110B, FAM110C, FAM120B, FAM124A, FAM131A, FAM167A, FAM168A, FAM20A, FAM20C, FAM229B, FAM241B, FAM3B, FAM76A, FAM90A1, FANCG, FANK1, FARP1, FAT3, FBLIM1, FBLN1, FBLN5, FBN2, FBP1, FBXL16, FBXL18, FBXL2, FBXL20, FBXL22, FBXO32, FBXO40, FBXO6, FBXW4, FCAR, FCER1G, FCGBP, FCGR2B, FCRL4, FCSK, FGD1, FGD2, FGF10, FGF11, FGF18, FGF20, FGF5, FGFBP2, FGFR2, FGFR3, FGL2, FGR, FILIP1, FIZ1, FJX1, FKBP1B, FLAD1, FLOT2, FLT1, FMNL3, FMOD, FN1, FNBP1, FNDC1, FOLR1, FOLR3, FOXJ1, FOXM1, FOXP4, FOXQ1, FPR3, FRAS1, FRAT2, FRG2, FRMD4B, FRS2, FRZB, FUT5, FUT6, FXYD1, FXYD3, FXYD6, FZD10, FZD3, FZD5, G6PC1, GAA, GAB2, GABBR2, GABPB2, GABRA4, GABRB1, GABRB2, GABRP, GABRR3, GADL1, GAK, GALNT14, GALNT15, GALNT18, GALNT3, GALNT6, GALNT8, GALNTL6, GAREM1, GARIN1B, GARIN2, GATM, GBP1, GCHFR, GCNT1, GCSAML, GDF11, GDPD5, GFOD1, GGT6, GIMAP4, GIPC2, GJB1, GJB2, GKAP1, GLB1L2, GLIPR2, GLIS2, GLRB, GLS2, GLT6D1, GMPR, GNG8, GOLGA6L2, GOLGA8A, GOLPH3L, GORASP2, GOT1L1, GPATCH2, GPCPD1, GPR160, GPR173, GPR183, GPR26, GPR34, GPR37L1, GPRC5B, GPRC5C, GPSM3, GPT2, GPX2, GPX3, GRAMD1C, GRAMD2A, GRHL1, GRHL3, GRIA3, GRIA4, GRIK3, GRK4, GRK6, GRM6, GSAP, GSDMA, GSDMB, GSN, GSTA1, GSTO2, GTF3C2, GUCY1B1, GZMB, H1-0, H1-2, H2AC25, H2BC5, H4C1, H4C5, HAPLN2, HAS2, HAUS2, HAVCR2, HBS1L, HCLS1, HDAC6, HDLBP, HEMK1, HEY2, HGS, HGSNAT, HID1, HIF1AN, HINT2, HIP1, HIPK2, HIRA, HIVEP3, HK1, HLA-B, HLA-DMA, HLA-DMB, HLA-DOA, HLA-DPA1, HLA-DPB1, HLA-DQB1, HLA-DRA, HLA-DRB3, HLA-DRB5, HMCN1, HMGA1, HMGA2, HNRNPA1, HOGA1, HOMER2, HOOK1, HOPX, HORMAD2, HOXB2, HOXB3, HOXB4, HOXB5, HOXB7, HOXC10, HOXC8, HOXD1, HOXD3, HPN, HRH1, HSD11B2, HSD17B8, HSD3B7, HSPA6, HTR2A, HTR2B, HUNK, ID4, IDO1, IER5, IFI27, IFIH1, IFIT1, IFIT2, IFIT3, IFITM1, IFITM3, IFT172, IFT56, IFT70A, IGF1, IGF2, IGFBP2, IGSF8, IGSF9, IKBKB, IKBKE, IKZF2, IL10RA, IL12A, IL17RD, IL18BP, IL1R1, IL1RAP, IL1RN, IL20, IL2RG, IL4I1, IL6R, ILDR1, ILF3, INAFM1, INAVA, ING4, INPPL1, INSC, INTS3, IP6K1, IP6K2, IQCK, IQGAP1, IRAK1, IRF1, IRF6, IRF9, IRX3, ISG15, ISG20, ISL1, ISLR, ISYNA1, ITFG2, ITGA7, ITGAM, ITGB2, ITGB4, ITGB5, ITGB6, ITGB7, ITGB8, ITLN1, ITM2C, ITSN2, IVNS1ABP, JMJD7-PLA2G4B, JPH1, JRK, JUP, KAT8, KATNAL2, KATNIP, KCNE3, KCNIP4, KCNJ6, KCNK15, KCNK4, KCNK5, KCNV1, KCTD1, KCTD14, KCTD15, KDF1, KDM3A, KDM5B, KDM5C, KIAA1217, KIAA1671, KIF1A, KIF24, KIF5C, KIFC2, KLC1, KLF17, KLF5, KLF7, KLF8, KLHL14, KLHL24, KLHL26, KLHL32, KLHL34, KLHL41, KLHL6, KLK10, KLK11, KLK3, KLK5, KLK6, KLK7, KLK8, KLRF1, KMT2C, KPNA4, KREMEN1, KRT17, KRT23, KRT24, KRT32, KRT5, KRT6A, KRT7, KRTAP10-1, KRTAP10-8, KRTAP12-2, KRTAP20-1, KRTAP20-2, KRTAP21-1, KRTAP3-2, KRTAP4-6, KRTAP5-6, KRTCAP3, L1TD1, L3MBTL1, LAIR1, LAMA1, LAMA3, LAMA5, LAMB3, LAMC1, LAMC2, LAMP3, LAPTM4B, LAPTM5, LARGE1, LARP4B, LARP6, LCE3A, LCE3B, LCN2, LCP2, LDLRAD4, LDOC1, LECT2, LEP, LGR5, LGR6, LHX2, LIAT1, LIF, LIMK2, LIN28A, LIN37, LIX1, LLGL2, LMO2, LMO3, LMO4, LMOD3, LONRF2, LOXL1, LOXL4, LPAR2, LPAR3, LPAR4, LPAR5, LRBA, LRIG1, LRP6, LRRC10, LRRC27, LRRC32, LRRC37A3, LRRC55, LRRC7, LRRIQ1, LRRN2, LRRTM4, LRTOMT, LSM8, LSR, LTBP2, LY6E, LY75, LYN, LYPD6B, M1AP, MACROD2, MADCAM1, MAFB, MAGEF1, MAGI1, MAL2, MAML3, MAN2B1, MAN2C1, MAP1LC3C, MAP3K13, MAP3K8, MAP7, MAP9, MAPK13, MAPK15, MAPK8IP3, MAPKAP1, MARCHF8, MARCHF9, MARK1, MARK4, MARVELD2, MASP1, MATN2, MAU2, MAX, MBD5, MBL2, MBNL3, MCAM, MCF2L2, MCM9, MCOLN3, MCTP2, MDH1B, MDK, MECOM, MED24, MED25, MEIS1, MEN1, MEOX1, MEPCE, MERTK, MEST, METTL25B, MEX3A, MFAP2, MFAP5, MFHAS1, MGAT4A, MGAT4B, MGMT, MGST2, MIA2, MIA3, MICAL3, MIF, MIGA2, MISP, MLF1, MMAA, MMP11, MMP16, MMP19, MMP21, MMP26, MMP7, MMRN2, MOAP1, MOB1A, MOBP, MOCS1, MOGS, MPEG1, MPP7, MPPE1, MPPED2, MPZL2, MR1, MRPS21, MS4A10, MS4A6A, MS4A7, MSI1, MSLN, MSR1, MST1, MT1F, MT1G, MT4, MTA1, MTARC1, MTHFD2L, MTNAP1, MUC1, MUC16, MUC20, MVB12A, MX1, MX2, MXRA5, MYCN, MYEF2, MYH10, MYH14, MYLK4, MYO10, MYO15A, MYO1D, MYO5B, MYO5C, MYO6, MYOF, MYORG, MYRF, MYZAP, NADSYN1, NALF1, NANOG, NANOS1, NBEAL2, NBPF3, NCALD, NCDN, NCKAP1L, NCKAP5, NDRG4, NDST2, NDUFS8, NDUFV3, NECTIN2, NECTIN4, NEK11, NEK6, NELL1, NEO1, NEUROD1, NFE2L3, NFKB2, NFX1, NHERF1, NHERF2, NHLH2, NHLRC1, NHSL3, NID2, NKAIN3, NKAPL, NKD2, NKTR, NKX2-1, NKX2-2, NLRC5, NLRP12, NLRP13, NLRP2, NLRP8, NLRX1, NMNAT2, NMU, NOL4, NOL4L, NOP2, NOS1AP, NOTCH3, NOTCH4, NOX4, NPAS3, NPDC1, NPEPL1, NPHP1, NPL, NPTX2, NPVF, NR1H3, NR2E1, NR2F6, NRARP, NRBP2, NRCAM, NRF1, NSD2, NSF, NSG1, NSUN7, NTN1, NTRK3, NUAK2, NUCKS1, NUDT4, NUMA1, NUP210, NXN, NXPE3, NYNRIN, OAS1, OAS2, OAS3, OBP2A, OBSL1, OCEL1, OCIAD2, OFD1, OGDHL, OGFOD3, ONECUT1, OPCML, OPRPN, OR10G9, OR10H5, OR10K1, OR12D3, OR13D1, OR14I1, OR2A4, OR2H2, OR4K2, OR4Q3, OR51V1, OR5AK2, OR6C65, OR7A5, OR7D4, OR7E24, OR9Q1, OSBP2, OSBPL10, OSBPL2, OSBPL3, OSCP1, OTOR, OTOS, OTUD6A, OTUD7A, OTULINL, OVOL2, OXGR1, P2RY2, P4HA2, P4HTM, PABPC1L, PABPC3, PACRG, PACS1, PADI2, PAK1, PAK3, PAK6, PAMR1, PAN2, PAPLN, PAPPA, PAPPA2, PAQR6, PARD6B, PARP1, PARP9, PARS2, PARVG, PATE2, PATJ, PATZ1, PAX7, PAX8, PBOV1, PBRM1, PBX1, PCDH19, PCDH7, PCDHB10, PCDHB2, PCDHB5, PCOLCE, PCSK6, PDCD11, PDCD6, PDE3A, PDE4A, PDE4D, PDE6B, PDE7A, PDE9A, PDGFC, PDGFRL, PDIA5, PDLIM3, PDLIM5, PDPK1, PDXDC1, PDXK, PDZD2, PDZK1IP1, PEA15, PECAM1, PEG3, PEX19, PFDN1, PFDN6, PGAP2, PGAP6, PGGHG, PGM2L1, PGP, PHC3, PHF12, PHF23, PHLDA3, PHLDB1, PHLDB3, PHYHD1, PHYKPL, PI4KB, PIERCE1, PIGQ, PIK3CG, PIK3IP1, PILRA, PIWIL2, PKN1, PKP2, PKP3, PKP4, PLA2G4D, PLA2G7, PLAAT4, PLAGL1, PLAGL2, PLAT, PLAU, PLEKHA6, PLEKHA7, PLEKHB1, PLEKHD1, PLEKHG1, PLEKHG2, PLEKHH1, PLEKHS1, PLLP, PLP1, PLPP6, PLS1, PLS3, PLTP, PLXDC2, PLXNB1, PLXNB2, PML, PNISR, PNKD, PNKP, PNMA8A, PNOC, POFUT1, POLA1, POLH, POLR3E, POLR3G, POP7, POTEC, POU2F3, POU3F2, POU4F2, POU6F2, PPFIBP2, PPIP5K1, PPL, PPM1L, PPOX, PPP1R13B, PPP1R14C, PPP1R16A, PPP1R1B, PPP1R26, PPP1R35, PPP1R9A, PRAME, PRDM14, PRDM15, PRDM7, PRELP, PREX1, PREX2, PRIMA1, PRKCD, PRKCQ, PRKX, PRMT2, PROM1, PROM2, PROSER2, PROSER3, PROX1, PRPF19, PRPF3, PRPF6, PRR14, PRR15, PRR15L, PRRC2C, PRRG4, PRSS16, PRSS21, PRSS8, PRUNE2, PSD4, PSG5, PSG6, PSTPIP2, PTAFR, PTCD1, PTGER4, PTGES, PTGS1, PTH2R, PTK7, PTP4A3, PTPN1, PTPN3, PTPN6, PTPRF, PTPRS, PTPRU, PTPRZ1, PUF60, PXN, PYROXD2, QPCTL, QSOX1, R3HDML, RAB11FIP3, RAB11FIP4, RAB25, RAB36, RAB39B, RAB3D, RAB43, RAB6B, RAB8A, RAE1, RAI1, RAI2, RALGAPA2, RALGPS1, RAP1GAP, RAPGEF3, RAPGEF5, RARG, RASAL2, RASEF, RASGEF1A, RASIP1, RASSF2, RASSF4, RASSF5, RASSF7, RASSF9, RBM38, RBM46, RBM47, RBP1, RCSD1, REC8, RER1, RERE, RERG, RESF1, RET, RETN, RETREG2, RFX1, RFX2, RFX5, RFX7, RFXANK, RGCC, RGL2, RGL3, RGS1, RGS5, RHAG, RHBDD1, RHBDD2, RHBDF2, RHBDL2, RHD, RHEX, RHOBTB3, RHOF, RHOT2, RHOU, RHPN2, RIGI, RIMKLA, RIMKLB, RIMS1, RIPK4, RNASE1, RNASE6, RNASET2, RNF135, RNF207, RNF31, RNF39, RNF41, RNF43, RNF44, RNPC3, ROPN1B, ROPN1L, ROR2, RORB, RORC, RPGR, RPGRIP1L, RPL27A, RPS24, RPS3, RPS6KA4, RRBP1, RREB1, RSAD2, RSPH3, RTKN, RTL10, RTN1, RTP4, RUFY1, RUNDC3B, RUNX3, RUSC1, RXRB, RYR1, S100A14, S100A2, S100Z, SACK1D, SACK1G, SACK1H, SALL2, SAMD7, SAMSN1, SAP30L, SAR1B, SART1, SASH3, SBK1, SCAF1, SCARA3, SCARA5, SCEL, SCG3, SCGB1A1, SCGB1D1, SCGB1D2, SCGB2A1, SCIN, SCNN1A, SCO2, SCRIB, SDC4, SDHAF4, SEC14L4, SECISBP2, SECISBP2L, SEL1L3, SELENBP1, SELENOH, SELPLG, SEMA4A, SEMA6A, SEMA6C, SENP8, SEPTIN3, SEPTIN6, SEPTIN8, SERINC2, SERPINA1, SERPINA3, SERPINA5, SERPING1, SETD2, SETD6, SETDB1, SEZ6L2, SFRP2, SFRP4, SFSWAP, SFTPB, SFXN2, SFXN5, SGMS1, SGMS2, SGPL1, SGPP2, SH3BP2, SH3YL1, SHC4, SHFL, SHISA6, SHISAL2A, SHMT2, SHOX2, SHROOM3, SHROOM4, SIAE, SIGLEC1, SIN3B, SIPA1, SIX3, SIX4, SIX5, SKAP1, SLA, SLAIN1, SLC11A1, SLC11A2, SLC12A3, SLC12A7, SLC12A8, SLC13A1, SLC15A1, SLC15A2, SLC15A3, SLC16A3, SLC16A5, SLC17A6, SLC1A3, SLC20A2, SLC22A23, SLC22A9, SLC24A4, SLC25A27, SLC25A28, SLC25A30, SLC25A45, SLC26A5, SLC26A7, SLC27A3, SLC27A6, SLC28A2, SLC29A2, SLC2A1, SLC2A12, SLC2A5, SLC30A1, SLC30A8, SLC35F3, SLC35G3, SLC35G4, SLC35G5, SLC36A2, SLC36A3, SLC38A1, SLC38A10, SLC39A12, SLC39A4, SLC39A7, SLC43A3, SLC44A2, SLC44A4, SLC44A5, SLC45A4, SLC48A1, SLC4A11, SLC4A8, SLC52A1, SLC5A3, SLC5A4, SLC6A12, SLC6A9, SLC9A2, SLCO2A1, SLCO3A1, SLFN13, SLPI, SMAD6, SMAD7, SMARCA4, SMARCC2, SMARCD3, SMCO1, SMKR1, SMO, SMPDL3B, SMR3B, SMUG1, SMYD5, SNAP25, SNTB1, SNX25, SNX29, SOD3, SORL1, SORT1, SOX10, SOX11, SOX13, SOX17, SP100, SPA17, SPACA6, SPAG1, SPAG8, SPATA3, SPATA7, SPEF2, SPIDR, SPINDOC, SPINT1, SPINT2, SPMIP10, SPMIP3, SPN, SPOCK2, SPON1, SPON2, SPP1, SPRR1B, SPTAN1, SPTLC3, SRC, SRCIN1, SRGAP3, SRSF8, ST14, ST3GAL6, ST6GAL1, ST6GALNAC1, ST6GALNAC2, ST6GALNAC3, ST6GALNAC5, ST8SIA4, STAB2, STARD4, STARD9, STAT3, STAU2, STC2, STEAP2, STIMATE, STING1, STK33, STK36, STMN2, STOM, STOX1, STPG4, STRBP, STRN4, STX19, STX3, STXBP5L, STXBP6, STYK1, STYXL1, SULT1C2, SULT2A1, SUOX, SURF1, SUSD2, SUSD3, SUSD4, SVEP1, SVOPL, SYBU, SYCP1, SYK, SYNDIG1, SYNE2, SYNGR1, SYNGR3, SYT13, SYT17, SYT4, SZT2, TAC4, TACC2, TACSTD2, TAF10, TAF1D, TAFA5, TAL2, TAOK1, TAOK2, TAP2, TAPT1, TBC1D1, TBC1D2, TBC1D24, TBC1D8B, TBCC, TBCD, TBPL2, TBX2, TBX5, TBXAS1, TC2N, TCEA2, TCEA3, TCIM, TCN2, TCOF1, TCTN1, TDP1, TDRD12, TDRKH, TDRP, TEAD2, TEAD3, TEAD4, TECPR2, TECR, TENM2, TENM4, TENT5C, TESMIN, TFAP2C, TFAP2D, TFDP3, TFEC, TGM2, THBS3, THBS4, THEMIS2, THRB, THSD4, THY1, TIE1, TIGD1, TINAG, TINF2, TIPARP, TIPE1, TLCD1, TLE1, TLE5, TLL2, TLR1, TLR2, TMC1, TMC4, TMC6, TMCO6, TMED3, TMED4, TMEFF1, TMEM125, TMEM132A, TMEM134, TMEM139, TMEM163, TMEM176A, TMEM176B, TMEM178A, TMEM185B, TMEM186, TMEM212, TMEM231, TMEM254, TMEM45B, TMEM63A, TMEM67, TMEM74, TMEM79, TMIGD1, TMOD1, TMPRSS3, TMT1B, TMTC1, TMTC3, TNF, TNFAIP2, TNFRSF25, TNFSF10, TNNT1, TOM1L2, TOP1, TOP6BL, TOX3, TOX4, TP53BP1, TPD52, TPK1, TPP1, TPPP3, TPTE, TPX2, TRAF6, TRAM1L1, TRAPPC14, TRAPPC6A, TRHDE, TRIL, TRIM11, TRIM17, TRIM26, TRIM27, TRIM29, TRIM34, TRIM38, TRIM41, TRIM44, TRIM47, TRIM56, TRIM58, TRIM77, TRNP1, TRPC5, TRPM3, TRPS1, TRRAP, TSACC, TSC2, TSHZ2, TSPAN1, TSPAN12, TSPAN16, TSTD1, TTC12, TTC21A, TTC22, TTC28, TTC31, TTC39A, TTC39C, TTC9, TTI1, TTLL11, TTLL9, TUBG1, TUFM, TUSC3, TXNL4A, TYR, TYSND1, U2AF1L4, UBA7, UBAP2L, UBE2C, UBE2H, UBE2L6, UBE2O, UBE2Q1, UBE3B, UBXN11, UCKL1, UCN2, UCP2, UGGT1, UGT2B7, ULBP1, UNC45A, UNC45B, UNC5B, UPK1B, UQCC6, UQCRC1, USF3, USP21, USP24, USP34, USP43, USP6NL, USPL1, UTS2, UVRAG, VAMP8, VANGL1, VAV3, VEGFA, VGLL3, VIT, VPS13D, VPS37A, VPS72, VSIG4, VSX1, VTCN1, VWA1, VWA2, VWA5A, VWF, VXN, WDR13, WDR19, WDR26, WDR33, WDR45, WDR45B, WDR55, WDR5B, WDR72, WDR87, WDR90, WDR91, WFDC12, WFDC2, WIPF3, WNT10A, WNT7A, WNT9A, WT1, XDH, XIRP2, XKR6, XKR9, XPR1, YEATS2, YIPF3, YIPF7, YPEL1, YPEL3, ZBED1, ZBED2, ZBED8, ZBTB10, ZBTB22, ZBTB3, ZBTB48, ZBTB49, ZBTB5, ZBTB7B, ZBTB7C, ZC2HC1C, ZC3H7B, ZCCHC8, ZDHHC12, ZDHHC23, ZDHHC5, ZEB2, ZFAND3, ZFAT, ZFHX2, ZFP3, ZFP62, ZFP90, ZFTRAF1, ZFYVE19, ZFYVE27, ZMAT1, ZMAT4, ZMIZ2, ZMYND11, ZMYND8, ZNF10, ZNF117, ZNF134, ZNF138, ZNF165, ZNF182, ZNF185, ZNF239, ZNF256, ZNF264, ZNF282, ZNF287, ZNF304, ZNF316, ZNF320, ZNF329, ZNF334, ZNF33B, ZNF341, ZNF350, ZNF404, ZNF415, ZNF419, ZNF425, ZNF428, ZNF43, ZNF432, ZNF461, ZNF467, ZNF483, ZNF510, ZNF526, ZNF529, ZNF552, ZNF561, ZNF562, ZNF567, ZNF581, ZNF595, ZNF596, ZNF598, ZNF600, ZNF606, ZNF610, ZNF625, ZNF627, ZNF629, ZNF662, ZNF672, ZNF675, ZNF691, ZNF696, ZNF711, ZNF721, ZNF727, ZNF749, ZNF777, ZNF787, ZNF839, ZNF862, ZNF875, ZNF91, ZNFX1, ZNHIT2, ZSCAN16, ZSCAN18, ZSCAN29, ZSCAN30, ZSWIM4, ZXDC
Column: 12885_2021_7928_MOESM1_ESM.xls-genelist_with_fc_csv-gene_sym
Caption: = 57 and compared it with normal ovarian surface epithelial tissue samples (n = **1**)  Additional file 1: Supplementary file 1: List of 2607 differentially expressed genes identified from microarray data analysis

Paper: PMC7934452
